Paper: PMC9381105
Gene lists read by software from the paper's tables and supplementary files (Rummagene). Names were converted to human gene symbols, whatever the organism studied; row order is not kept.

Column: mct-21-0442_supplementary_table_3_suppst3.xlsx-Supplementary_Table_2_-_Environ-Node_name
Caption: Click here for additional data file
Genes (36): AKT1S1, ATF2, AXL, BRAF, CHEK1, CHEK2, EGFR, ERBB2, ERBB3, ERBB4, FGFR1, FGFR2, FGFR3, FLT3, GAPDH, GSK3B, IGF1R, INSR, IRS1, JAK1, JUN, KDR, LCK, MAP2K1, MAPK1, MAPK8, PIK3CA, PTEN, PTK2, RET, RPS6, RPS6KA5, SRC, STAT1, STAT3, TSC2
